Paper: PMC3337547
Source: Rummagene, which extracts columns of genes from supplementary tables. Genes are given as human symbols even where the study used another organism, and not in the table's order.

Column: 1755-8794-4-85-S4.XLS-AllClinicalInfo-Unnamed_1
Caption: loci (in 158 unique genes, indicated in Additional file 3, Table S1). Additional file **4**  Additional file 4Table S2 - Significant loci related to the clinical features with highest level of allelic disparity. Allelic disparity of individual loci in relation to clinical parameters such as tumour size, ER, PR, TP53 mutation, HER2 status, Basal-Lum A subtypes, grade, and lymph node status was analyzed  Click here for file
Genes (34): DERL2, GGT5, BCOR, FAM20A, STK32B, CADM1, TXNL1, HTR3B, ST7, KLF15, GEMIN4, SPAG6, CXCR4, NVL, AGA, EDNRB, SLC43A2, TRPS1, GHITM, RTN4IP1, CUBN, PIK3R5, BANP, NDST4, MYCBP2, CACNB1, PPP1R9B, ZW10, EPB41L3, SLC2A9, DNMT3B, KREMEN1, LRRC4C, CSMD1
